Gene lists read by software from the paper's tables and supplementary files (Rummagene). Names were converted to human gene symbols, whatever the organism studied; row order is not kept.

Genes (11): BBS9 C12orf57 C2 C3 C4A C5 C6 C7 C9 PLAC8 SUPT20H
Column: ijms-25-06201.nxml-Table_1-Label

Genes (12): BBS9 C12orf57 C2 C3 C4A C5 C6 C7 C9 PLAC8 SUPT20H TBL1XR1
Column: ijms-25-06201.nxml-Table_2-Label

Paper: PMC11172685
